Paper: PMC12896114
Source: Rummagene, which extracts columns of genes from supplementary tables. Genes are given as human symbols even where the study used another organism, and not in the table's order.

Column: 12986_2026_1086_MOESM1_ESM.docx-1-Genes
Genes (5): AKT1 FTO PIK3CA GAPDH METTL3
